Paper: PMC9288051 (part 3 of 6)
Source: Rummagene, which extracts columns of genes from supplementary tables. Genes are given as human symbols even where the study used another organism, and not in the table's order.

Column: 13046_2022_2428_MOESM4_ESM.xlsx-Super_enhancers_in_AML6-OVERLAP_GENES
Caption: analysis in 11 AML samples (Table 1 and Supplementary Table 1). In this study NB**4**  Additional file 4: Supplementary Table 4. Super-enhancers identified in each of the 11 AML samples
Genes (426): CMTM6 TNK2 SH3BP2 GAB2 TOM1 CYTH1 PSMB7 TMEM170B SKI GNG2 CMTM7 GPR160 IGF1R COTL1 ARAP1 TBC1D2B OSM PTPN7 ERICH1 LMTK1 SERINC5 NABP1 NCF2 PTPRJ MGRN1 TMEM272 LAMB3 MFSD12 CSNK1D HK2 NUB1 ZNF787 PRKCZ MNT RAPGEF1 LYZ DNAH17 RREB1 SAT1 DENND3 GATAD2A C9orf72 LPIN2 NAMPT ZMYND8 GNA13 TGM3 RPS6KA1 RUNX2 FGD4 INPP4A TREM1 SPATA13 NSMAF SLC25A37 MAP2K3 CD74 MXD1 PTPRC MX2 WBP1L RCSD1 HIP1 ARID5A KCNJ15 ARHGDIB LRRFIP1 IFNGR2 INPP5D VAV2 AGTPBP1 NACA FCGR3B NFASC NCK2 AK2 OR52W1 STN1 CHST11 LMNB1 ARHGEF2 RNF213 BANP NFX1 CPNE2 MBD6 BCL2A1 YWHAZ S100A9 ACP6 ANP32A SLC44A2 CD44 CACNA1A FBXL5 USPL1 MAN1A1 BCL11A TPM4 LITAF MEF2D ZMIZ1 APBB1IP DOCK8 PLEKHA2 IFNGR1 TREML2 SEMA4D ST3GAL1 PXK CLCN7 DHX34 TRMO FAM120A INPP5A DGLUCY COL23A1 GMFG UBR2 DAPK2 S100A8 ANKRD33B DGCR2 PFKFB3 WIPF1 MTURN S100P PLSCR1 VRK1 HSPA8 RUBCNL LEPROTL1 CELF2 PNRC1 GRK5 PLCG2 ETV6 MDM4 CYFIP2 TTC7A FNDC3B UBALD2 GAS7 FAM117A SUSD6 SRBD1 ARHGAP15 PLD1 APLP2 CAMKK2 RBM47 TMEM230 AP5B1 ZNF438 SORL1 FNIP1 LCP1 C5AR1 ITGAX ATG16L2 ARRB1 DENND5A DBNL SLC9A1 NFAM1 CKAP4 XPO6 GPR132 CEBPA VPS37C RPN1 DENND10 GLIPR2 DUSP1 VPS53 TSNARE1 UBE2J1 PPP2R5C DNAJB12 PYGL SULF2 FOXO3 TSPO AKIRIN2 RIN3 PTP4A2 CAP1 KLF7 PGAM1 CAT CST7 SLC24A4 AMD1 AGO4 NT5C2 SUMF1 FUT4 RIPOR2 SFMBT2 EHD1 ARID5B CXCR4 TGFBR2 XYLT1 ZNF445 TBC1D7 SPTBN1 GALNT2 MBP PIK3R5 SLC45A4 OR10P1 TAGAP N4BP1 RGS2 PIK3R1 VPS37B SMAP2 IQSEC1 CD58 ETS2 CD83 USP10 TKT USP4 ZEB2 STX3 MYO18A HSPBAP1 ULK1 HIVEP3 PPP1R15A STIM1 TPD52L2 PTMA FNBP1 TK2 RAB11FIP1 TRAF3IP3 TFDP1 SEC14L1 CEACAM3 NDRG1 FRAT1 IRF2BP2 TRIB1 KPNB1 S100A11 ELF1 XXYLT1 USP3 ATP11B PLB1 EFHD2 STK38L ZNF365 FAM107B NADK HIVEP1 LCP2 MKNK2 PRKDC RAC2 CACUL1 ABHD17A GPCPD1 GRK2 CSGALNACT2 IPMK ADD3 NBDY TLE4 UBASH3B NT5DC3 SH2B3 TNFSF13B ARHGAP26 SP3 MACROH2A1 ERGIC1 CABIN1 RNASET2 TG PRDM2 RASSF2 BAZ1A KLF2 OXSR1 STOM SLC16A4 PREX1 RABGEF1 SLC19A1 RHBDF2 POM121 CDC42SE2 EDEM1 TNFAIP8 OGDH CDKN2C RUNX1 DOCK10 EPS15L1 DOCK4 NEDD9 SERTAD2 MAP3K8 KDM6B RNF144B TOR1AIP1 SPI1 UGGT1 SYK CSF3R NFIL3 RAB27A ABHD2 ASAP1 SRGN LMO2 BCL6 IRF2 TRERF1 GNAI2 SLC25A28 SLC16A3 RRP12 PTK2B CTSD ECE1 MAEA CLK1 IL6R MYH9 CHST15 RPRD1B ENSA TSPAN14 DYRK1A CMIP TRANK1 AQP9 FRMD3 HNRNPU PRKCH MYO9B PLEK SULT1A1 PEBP4 CD300LB ADGRE5 KCNAB2 ZDHHC18 ARK2N PTPRE HECW2 NBN ZC3H4 SAMSN1 CIC ZC3HAV1 IKZF1 ZC3H7A PDE4B TMSB4X SLC9A8 ANTXR2 NAGK ERG UBAC2 HIPK2 LSP1 RNF138 SPIDR GBP5 LYST SLC6A6 STK4 CD55 CD53 CHSY1 RAB31 DDX17 WBP2 EEPD1 ZNF552 AKNA ACSL1 PAG1 JMJD1C CA4 ALOX5AP PGS1 PADI4 AIM2 MAML2 METTL22 CCDC69 CYTIP TRAF3 ZNF217 CD82 NR3C1 ACTN1 FFAR2 ELL LARP1 FMNL1 LPCAT1 SNX10 HNRNPF ITM2B ACTN4 STX11 APOBEC3A_B PRKCB SSH2 RASSF5 CTNNBL1 FLI1 FAM78A FOXP1 IL4R RNPEPL1 SLX9 ARHGAP25

Column: 13046_2022_2428_MOESM4_ESM.xlsx-Super_enhancers_in_AML6-CLOSEST_GENE
Caption: analysis in 11 AML samples (Table 1 and Supplementary Table 1). In this study NB**4**  Additional file 4: Supplementary Table 4. Super-enhancers identified in each of the 11 AML samples
Genes (598): CD83 WBP2 ETV6 KLF6 PTP4A2 PVALEF SLC9A1 IPMK DGCR2 TRIB1 PTPN7 ST14 MGRN1 TMEM272 GPR65 ELF2 SRGN JMJD1C SLC35B1 EFHD2 BACC1 TMEM230 RPRD1B AKNA ACTN4 MPEG1 INPP5A ADAM8 LARP1 SNX20 FAM120AOS SLC16A3 USPL1 RNASET2 CIRBP TNK2 TFDP1 KLF7 RAB27A FOXP1 FTH1 IRF1 RAB31 DENND3 CSF3R PICALM GPR6 ANKRD13D LCP1 STOML1 PKDCC AGTRAP RAB24 SLC44A2 LGMN STK4 ANP32A CEBPA IQSEC1 FGD4 CCDC69 AGO4 IFNGR1 SUSD6 LITAF COTL1 ACTN1 CHSY1 UBALD2 SLC9A8 STK38L OR52W1 INHBA CAMKK2 ARHGEF2 CMTM6 THEMIS2 PROC PLCG2 NCF2 ZNF429 FRAT1 CD69 RASSF2 GPR18 MAP2K3 TRERF1 HK2 UNK GBP5 LMNB1 RTF2 ECE1 RUBCNL SH3BGRL3 ZBTB7A TBCC CD44 KCNJ15 SERINC5 FTL STOM RABGEF1 EMP3 HSPA8 NR3C1 DGAT2 TNFSF13B ZNF217 SRBD1 PLB1 ARHGDIB STX3 ASPRV1 UCN3 KPNB1 APOLD1 SASH3 MBP C6orf62 RAC2 MAPK14 KMT2E MED11 PPCDC SKI RAB11FIP1 XPO6 SPEN RSL24D1 LYZ PIK3R5 NABP1 SLC24A4 TOM1 CD82 CPNE2 PREX1 CYFIP2 MACROH2A1 TMEM140 PTK2B PGD ZNF365 GNG2 SLA DOCK8 CYP17A1 TXNIP ARID1A TSNARE1 PADI4 ARAP1 S1PR4 HCLS1 FAM107B VASP SUSD2 MAP3K8 NUP50 ABHD2 ERLIN1 DYRK1A C10orf105 TRIM8 S100A9 MDM4 SH3BP2 EGR3 ADORA2A CNTN2 METTL22 PTMA SLC25A28 CACUL1 LEPROTL1 ZNF787 P2RY2 PTPRE TREML2 OSM NFX1 AMN1 ASAH1 RAPGEF1 AP5B1 PXK TMEM170B H3-3A ULK1 FFAR2 SLC6A6 PPP2R5C GMFG RNF135 DHX34 IRAG1 ITGAX EDEM1 VPS37C KDM4B STX11 TNFAIP8 PGAM1 NEK9 ZDHHC19 KCNAB2 LMO2 ENSA ZNF648 RNF222 ELF1 MORN3 OR10P1 PLD1 GALNT2 TBC1D14 GAS7 NT5DC3 LCP2 REXO1 ETS2 ITGB2 EPS15L1 CMIP FRMD3 CTNNBL1 PAG1 BCL11A NCSTN BRI3 TRANK1 SUSD3 DBNL MATCAP2 DDX17 GATAD2A TLR2 ZFP36L2 AGTPBP1 SEMA4D JAML ELL NAMPT ABHD17A MTF1 PPIF ZYX AP3M2 UBASH3B ZC3H4 SPTBN1 ZNF445 CELF2 NUB1 MAEA NEDD9 IFI30 PCGF3 HTRA4 DNAJB12 GPR160 MX2 C5AR1 FCGR3A PIK3R1 STN1 SSH2 ITPRIP IL12RB1 MKNK2 IRF2BP2 CASS4 ZNF552 PRKDC AQP9 SPIDR PRAM1 APOBEC3A_B ISG20 CD300LB GALNTL5 OGDH SPI1 S100P ZNF516 TACC3 MEF2D TRAF3IP3 RNF144B ZNF438 BCL6 STARD7 ARID5A LPP GNS HLX USP3 DOCK10 RHOG MFSD12 EYA3 LYST DUSP1 CALM1 MAN1A1 SLC19A1 B2M TGFBR2 SQSTM1 IRF2 PLEK UBE2D3 XYLT1 LPCAT1 SPATA13 CKAP4 LSP1 HIVEP3 SREBF1 AIM2 C3AR1 DGLUCY KLF2 HIPK2 BRD4 ADGRG3 NAGK APOBEC3A RBM47 TREM1 SYNE3 PILRA DENND10 ACP6 NFIL3 SDCBP SARDH ARID5B APBB1IP RARA METTL2B PYGL SERTAD2 RELT ERGIC1 SYK ANKRD33B PPP1R15A CARD19 RGL4 CD53 PTPRJ SULT1A1 P2RX1 CEACAM3 ATF7IP WIPF1 ARHGAP15 VEGFA CA4 RNF213 TRAPPC3 SUCNR1 OXSR1 RUNX1 MYO9B IKZF1 CTSD CSNK1D TPD52L2 CYB5D2 RNF138 CDKN2C HNRNPU CEP295NL ATP11B LONRF1 FKBP2 S100A11 RESF1 ITM2B LAMB3 SLC2A3 PCBP1 TMIGD1 RASSF5 MYH9 CIMAP1B SLC45A4 DAPK2 CDC42SE2 PRKCB CIC C9orf72 IL6R MED4 MBD6 TRMO DPEP2 PDE4B CYTIP SLC25A37 UBE2J1 CFAP126 RIN3 FOS MAPK13 DOCK4 HNRNPF BCL2A1 GLIPR2 TMSB4X PRDM2 FOXO3 NFAM1 CD74 C1orf174 RREB1 CXCL8 MNT VRK1 CROCC IFI35 PPP1R35 TNFRSF1A SAMSN1 SYTL3 PLSCR1 TAGAP KDM6B CST7 PTEN SULF2 TMC6 ZDHHC18 ZNF107 CCDC12 SNX10 CAT CXCR4 GPR132 PCNX1 UBR2 TPM4 MAPKAPK3 EPG5 IL16 RAB5IF NBN SH2B3 LRRFIP1 TRAF3 PIK3IP1 RHOQ PRKCZ HSPBAP1 RIPOR2 TCIRG1 NCK2 VPS53 SLC16A4 ZC3HAV1 NT5C2 SAT1 TSPO GNAI2 CHST15 MPO FAM9C TOB1 ATP6V0C FNIP1 ZFP36 RNPEPL1 INPP4A ZC3H7A ARHGAP25 DENND5A CLK1 TPBGL CDK6 INPP5D TATDN1 VPS37B CPEB2 VWF MBNL1 FCGR1A NR4A2 CMTM7 KLLN TTPAL BANP USP4 LBR RHBDF2 ERG NADK NDRG1 SPG11 FMNL1 HIVEP1 SIPA1L2 SP3 FCGR3B CSGALNACT2 ARHGAP26 XCR1 RCSD1 RAB3D MCFD2 S100A8 GPCPD1 TSPAN14 TBC1D2B ARK2N TOR1AIP1 CAPZA1 CAP1 AKIRIN2 DARS1 LIMK2 GAB2 IER2 FRAT2 SLC35A5 PGS1 PRSS8 COPG1 PLAUR BAZ1A EVI2B ADGRE5 TK2 ACSL1 RUNX2 C1orf162 ORAI2 ZMYND8 N4BP1 UGGT1 CD55 IFITM3 STK40 ALOX5AP EAPP ERICH1 PDLIM7 SNX18 TLE4 RPS6KA1 RGS2 IL4R PNRC1 FAM78A EHD1 FNDC3B FPR1 PTPRC COL23A1 SFMBT2 GNA13 PDZD8 ST3GAL1 CLCN7 MYO18A FBXL5 PFKFB3 MXD1 IFNGR2 UBXN2B PTCHD3 TGM3 NACA MTURN BTBD19 CEBPD CYTH1 RAPGEF6 TKT CCDC57 ATG16L2 PBDC1 MNDA SEC14L1 SUMF1 YWHAZ RNF19B AMD1 CRISPLD2 USP15 SMAP2 FUT4 ANKDD1A SORL1 JARID2 ANTXR2

Column: 13046_2022_2428_MOESM4_ESM.xlsx-Super_enhancers_in_AML7-OVERLAP_GENES
Caption: analysis in 11 AML samples (Table 1 and Supplementary Table 1). In this study NB**4**  Additional file 4: Supplementary Table 4. Super-enhancers identified in each of the 11 AML samples
Genes (249): ERG CD82 SMYD3 ATG16L2 HIPK2 LAPTM4A CMTM7 XYLT1 FUT4 ANKS1A ANGPT1 UBE2J1 ARHGAP22 CPT1A DAD1 AKNA PTMA MDM4 IER2 CD74 GFI1 RALGDS SQOR NFX1 FMNL1 HIP1 MYB MAP3K1 PPP2R5C PIEZO1 CALCOCO2 GRB2 SMAD3 CELF2 JARID2 DNAJB12 SPI1 MSI2 BICD2 RILPL2 HECW2 GNAQ ZBTB16 AHI1 SH2B3 ATP6V0C PTK2B CASS4 PXK HNRNPUL1 ABHD17B AMD1 PPP1R15A TEC NEK6 ANKRD28 VAV3 BCL11A ARAP1 NFE2L2 CNST SMAP2 RIPOR2 ACTN4 PDE4B OAZ1 ADGRE5 FOXN3 GATAD2A INPP5A MBP ZNF445 KDM6B PSMA6 RNF220 ACTG1 MYH9 MXD1 NCK2 IL1RAP ELF1 CHST11 TAOK3 SERTAD2 TPM4 PROK2 CDC42SE2 HDAC7 SRGN SLC25A28 TTC7A UBR2 RASGRP3 ARID1A IRF2BP2 IGF2BP2 OSM XBP1 C3orf80 ZNF217 CLINT1 SMIM3 GRK2 CRYGS TRIP4 JMJD1C MLLT1 PPP3R1 EPS15L1 FAM78A CDK6 ATP2A2 N4BP2L1 MEF2C DUSP10 PPTC7 SPTBN1 STAG1 PECAM1 ZMIZ1 SLC6A6 TGIF1 FNBP1 PHACTR1 TBC1D2B THEMIS2 ZNRF1 UBASH3B ZCCHC2 ARHGAP25 PTP4A2 RIN3 CASP2 WIPF1 STK4 SPTLC2 SSH2 HIVEP2 ST3GAL1 CYTIP FOXP1 RHEX ARHGEF2 MIDN SEMA4D RFX2 INPP5D ARL6IP5 FAR2 CIC DYRK1A SORL1 TNS3 CFLAR E2F3 ABHD2 UMODL1 ATP2C1 ADGRG3 RREB1 RUNX1 ATP8B4 IQSEC1 SKIDA1 TNRC18 NT5C2 SOX4 BAALC ETV6 CIITA STARD3NL HK2 BCR CD244 MTIF3 OSBPL5 TNFAIP8 GPR132 MAP1LC3B2 HDGF CXXC5 TK2 PPP6R1 CAT IBA57 NLK WRNIP1 CAPRIN1 AKAP13 ANP32A MYO18A PREX1 MIDEAS CXCL2 MAPRE2 LAT2 DHRS7B CBFA2T3 NBN ABCC1 ENSA PLXND1 ZC3H4 ST3GAL2 SLX4IP KLF7 GFI1B MPO B4GALT6 SMARCA2 RAI1 DENND3 CD34 MEF2D PLB1 PAN3 MACROH2A1 PIK3R1 EIF4E3 PROM1 TMIGD3 PNRC1 LRRFIP1 CD69 LITAF GUCY1A1 MGLL MACF1 NUP153 GNAI2 IKZF1 HSPG2 MECOM LIMK2 TAGLN2 TXLNB STING1 CMIP VPS37B RCSD1 FAM117A MBD6 FLI1 CD47 SUSD6 RUNX2 ST3GAL3 LIMD1 DENND5A

Column: 13046_2022_2428_MOESM4_ESM.xlsx-Super_enhancers_in_AML7-CLOSEST_GENE
Caption: analysis in 11 AML samples (Table 1 and Supplementary Table 1). In this study NB**4**  Additional file 4: Supplementary Table 4. Super-enhancers identified in each of the 11 AML samples
Genes (333): NIPBL JMJD1C TAOK3 DENND5A FHL3 CD74 C20orf203 LRRFIP1 DNAJB12 JARID2 ABHD17B GNAI2 PECAM1 COMMD3 TNRC18 HOMER3 CRYGS SOCS2 PWWP2B HOXA7 PCBP1 MORN3 TMEM129 INTS1 ATP2C1 ZFP36L2 FGFR1OP2 NFE2L2 CD82 ANP32A SUCNR1 LAT2 SMAP2 ZNF217 COL14A1 ELF2 CDK6 CAPRIN1 RALGDS OSM IGF2BP2 WIPF1 PPIF AZIN1 DAD1 ITGA5 NFX1 OAZ1 BICD2 MYH9 RAI1 SSH2 PTMA CEP295NL RAB3D GPR183 KDM6B CELF2 FMNL1 MBNL1 GNAQ PPP3R1 ZC3H4 MEF2D HDGF MEF2C CAPG B2M BTBD19 ANAPC7 ZNF609 FUT4 TMBIM1 BCR XCR1 PROM1 PNRC1 ARHGEF2 HSPG2 CHST11 KLF7 VSIR OSBPL5 FAM133B PPTC7 KLRF2 ARL6IP5 N4BP2L1 HSH2D SKIDA1 LDHD SPI1 VPS37B CROCC DUSP10 MAP3K1 SH3BGRL3 MCFD2 ARHGAP22 GRK6 ANGPT1 ATP6V0C FOS LGMN IBA57 SOX4 TK2 C3orf80 SRGN CIC FAM78A LYL1 PSMA6 TGIF1 NCOA4 ADGRE5 TBCC MEIS1 ADAM8 STING1 STAT5A SEMA4D ELF1 LIMK2 SMYD3 HOXB8 PTGER4 EGFL7 B4GALT6 FCHSD2 USP4 SMARCA2 SPTBN1 DHRS7B ATP8B4 MIDN ACTG1 DENND3 ABCC1 STAG1 PILRA LMO2 AMD1 PPP2R5C SERTAD2 MYO18A RUNX1 PLXND1 RILPL2 HOXA10 EVI2B MDM4 NUP153 SLC25A28 CIITA MSI2 ARHGAP25 CITED2 ETV6 CYRIA EPS15L1 PROK2 GUCY1A1 TEC MECOM PDE4B FNBP1 CXXC5 CBFA2T3 NT5C2 C6orf62 RASGEF1B SLC35B1 QPRT MBP MYB IL1RAP MED29 SH2B3 MSL1 METTL2B ARAP1 WRNIP1 BACC1 SUSD6 CXCL8 CD69 ERG XYLT1 RCSD1 TPM4 UBR2 NKX2-3 RAB5IF PIK3R1 AVPR1B ZNF445 DNAJB6 ST3GAL2 DRC7 CNST XBP1 CYTIP SMAD3 GRK2 CDKN2C SPTLC2 DYRK1A TBC1D2B PTP4A2 ABHD2 PREX1 PRSS8 BCL11A SLC25A19 MACROH2A1 NFE2 CMTM7 TNFAIP8 UBE2J1 HK2 MTIF3 CLEC2L APOLD1 CPT1A RUNX2 IKZF1 CALCOCO2 ZMIZ1 CUX1 NCK2 GFI1 LEPROTL1 IRF1 HOXA9 CISH ASPRV1 MLLT1 MGLL ATG16L2 RASGRP3 SQSTM1 PNKD CCDC97 TAGLN2 CD34 TNFRSF1A INPP5D ANKRD28 NEK6 RNF24 THEMIS2 UBASH3B SPEN GATAD2A TNS3 INPP5A GSE1 TXLNB NBN MACF1 ZCCHC2 GTF3C6 SASH3 TRAPPC3 CXCL2 TARP PPP1R15A SLX4IP DNAJC7 RNF220 STK4 PHACTR1 SORL1 IQSEC1 PPCDC ARID1A UNK FOXN3 GRAMD4 MPO RREB1 AKNA RARA LITAF GPR132 LRRC41 ZBTB16 LONRF1 ORAI2 FOXP1 CASS4 ST3GAL1 PXK HIVEP2 RIPOR2 BRD4 TCP11 ENSA IRF2BP2 INHBA FAR2 ZNF516 MAPRE2 GFI1B RFX2 CLINT1 CD47 BAHCC1 SMIM3 TRIM8 ARRDC2 CASP2 ARID2 MBD6 ACTN4 LAPTM4A SAXO6 CFLAR MAP1LC3B2 SQOR E2F3 CDC42SE2 EIF4E3 SLC6A6 CD244 HDAC7 ADORA3 IER2 NFKBIA CAT PIEZO1 PLB1

Column: 13046_2022_2428_MOESM4_ESM.xlsx-Super_enhancers_in_AML8-OVERLAP_GENES
Caption: analysis in 11 AML samples (Table 1 and Supplementary Table 1). In this study NB**4**  Additional file 4: Supplementary Table 4. Super-enhancers identified in each of the 11 AML samples
Genes (116): ST3GAL1 LMO2 VPS13D ZMYND8 SLC37A1 NUP98 CHST11 ST3GAL2 TTC7A ZNF445 ELF1 INPP5A MACF1 FOXP1 ERG ANP32A BAHCC1 HDAC4 IRF2BP2 EPS15L1 DUSP10 PSMA6 MSI2 PTEN ARHGAP25 SOX4 AKAP13 RAB27A PRKCH ITGA4 PARP8 CSGALNACT1 PROM1 AMD1 ALCAM TRA2B ICAM2 TBC1D2B CD58 MEF2D WIPF1 ZNRF1 TNRC18 MPO B4GALT6 SLC14A2 BAALC RREB1 VMP1 ARID1A WRNIP1 MTIF3 RUNX1 RUNX2 EEF1A1 KDM5B PCNX1 NFE2 PDE4B FMNL1 HDC SMAP2 ST8SIA4 ST3GAL3 THEMIS2 CELF2 NCK2 SRGN AKNA SERTAD2 DLGAP1 SORL1 NBDY MYB CDK6 STK4 PTMA MGLL SSH2 DHRS7B SKIDA1 IL1RAP ZFP36L2 MXD1 ETV6 PRKACB DENND3 TBL1XR1 ARID5B ANP32B PIWIL4 HSH2D GNAQ CDC42SE2 GRK2 PNRC1 PICALM JARID2 ATP2C1 ANGPT1 ZC3H4 ANKRD28 CD69 FUT4 LEPROTL1 COL23A1 ZBTB16 CNST DYRK1A CSK FAM117A PDIK1L RIN3 LHFPL2 MBP RNF220

Column: 13046_2022_2428_MOESM4_ESM.xlsx-Super_enhancers_in_AML8-CLOSEST_GENE
Caption: analysis in 11 AML samples (Table 1 and Supplementary Table 1). In this study NB**4**  Additional file 4: Supplementary Table 4. Super-enhancers identified in each of the 11 AML samples
Genes (135): TEX44 SORL1 MBP LDHD ZFP36L2 ARID5B GRAMD4 INHBA ST3GAL2 MGLL MYB PSMA6 FUT4 KDM5B EVI2B UGT2B28 FAM117A STK4 JARID2 HSH2D ICAM2 SPEN RHOF NCK2 ITGA4 ANKRD13D PNRC1 B4GALT6 TBC1D2B TRA2B PDIK1L INPP5A SSH2 PTMA NMBR CDK6 CDT1 PLIN2 DCTN4 DUSP1 GSE1 WRNIP1 DHRS7B CNST PTEN GNAQ GNA15 CALM1 APOLD1 ZDHHC19 PIWIL4 ZNF445 PROM1 DYRK1A AMD1 TNRC18 ZNF217 PPDPFL ZMYND8 ANP32B FAM133B CSGALNACT1 RNF220 MPO COL14A1 PARP8 PGAP2 ANGPT1 WIPF1 MACF1 SERTAD2 XBP1 CSK PRKACB NFE2 SLC37A1 CD69 MEF2D MBNL1 DENND3 INO80D MCFD2 DAD1 CDC42SE2 LGMN LEPROTL1 PCNX1 TBL1XR1 SOX4 MCTP2 AKNA SLC14A2 ANP32A ORAI2 ETV6 CROCC PDE4B CUX1 ELF1 EPS15L1 IRF2BP2 ALCAM ASPRV1 RUNX2 EEF1A1 ANKRD28 TBCC ARID1A SUCNR1 FOXP1 ARHGAP25 RREB1 MTIF3 ATP2C1 ZC3H4 COL23A1 SKIDA1 THEMIS2 LMO2 SMAP2 C6orf62 RUNX1 ZBTB16 ST8SIA4 FMNL1 IL1RAP SRGN ST3GAL1 RAB27A DUSP10 CELF2 HDC PICALM DNAJB6 ERG

Column: 13046_2022_2428_MOESM4_ESM.xlsx-Super_enhancers_in_AML9-OVERLAP_GENES
Caption: analysis in 11 AML samples (Table 1 and Supplementary Table 1). In this study NB**4**  Additional file 4: Supplementary Table 4. Super-enhancers identified in each of the 11 AML samples
Genes (413): CCNY INPP5A SMAD3 MNT WASF2 RUNX2 GRAMD1A ELF1 TBC1D1 CLK3 JMJD1C PRKCH LPIN2 XBP1 PSMA6 ANTXR2 DAD1 BABAM2 EDEM1 TOGARAM2 TNRC18 TAGLN2 SUMF1 SLC39A10 ARID5B BCR DYRK1A MAP3K1 GMFG CHST11 RARA RILPL2 SOX4 ARAP1 CALCOCO2 MAEA AMD1 ARL6IP5 BCL6 RALGDS MYLK4 CLCN7 SHB XPO6 FAM107B CIMAP1B DLGAP1 FNDC3B PICALM ADD3 TBC1D2B HIP1 HSPA8 PROK2 RASSF3 UTRN LAMA3 U2AF2 CDK6 FOXN2 NAGK FOXN3 TKT UBE2J1 ZNF217 WIPF1 ENSA ST3GAL1 PLAC8 SH3BP2 SPATA13 DUSP1 B4GALT6 NCAM1 FAM117A CABIN1 GLUL SPOP CIITA MTCL2 TTYH3 PHLPP1 DIP2A COL23A1 TRIM14 TENT5A MACROD2 ABHD17A UBE2H BCAS1 SERPINB6 MAP3K5 TECR ST3GAL2 SLC37A1 KLF9 ERG ZC3HAV1 SMAP2 FYB1 TRIO ACSS1 MACROH2A1 KLF7 PHF20 KIT WRNIP1 STT3B CD244 GSG1 HDAC7 KLF2 ESYT2 ST3GAL3 GALNT2 PPTC7 IRF2 CDCA4 PLEKHA2 TRA2B SHISAL2A TGIF1 MAP2K3 HDAC4 ZBTB7A MAN2A2 DNAJB12 SERTAD2 PIEZO1 RHOQ CMIP USP36 CASS4 CDC42SE2 EMB ECPAS RCSD1 PTPRJ IRF1 TNK2 ANKRD28 AKNA HECW2 CELF2 PSD4 CD74 HSH2D IRF2BP2 CREB1 GNAI2 RUNX1 SAMSN1 MACF1 SIPA1L3 ARHGDIB RIPOR2 RREB1 SRBD1 ANGPT1 HPGDS HNRNPU CLEC2B ST8SIA4 SNX20 PIM1 VPS37B ACBD5 MOB3A TRABD OSM FOXO3 IKZF1 BCL2A1 ZBED4 GRK5 DNMT3A STK10 NRF1 AKAP13 LAPTM5 RIN3 VAC14 ZC3H4 CACNA1A TLE4 CCDC88C HLA-DQB1 DENND10 ITGA4 FOXP1 BAALC PTP4A1 TBL1XR1 PBX3 TFDP1 ITPKB NCK2 FBXL5 SORD STAT1 NUB1 LAPTM4A MAPK14 RPTOR ATG16L2 NUP98 GRK2 HNRNPUL1 GPBP1 CRLF3 IL1RAP CLASRP PRAG1 RGCC LMO2 ZMYND8 RNF220 FOXK2 BCL3 TPM4 LRRFIP1 MYO18A PARP8 CDKN2C HK2 KLF6 IGF2BP2 NUMB ARHGEF3 MBD6 PPP1CB PTMA RASA3 TMSB4X PIK3R5 TMIGD3 OGDH LARP1 SPTBN1 PDE4A RFX1 ITM2B TEC CNST MEF2D FMNL1 MYO9B ANP32A ATP6V0C LIMK2 PGS1 GFI1 EGFL7 CIC PCNX1 INPP5D LCP2 ZNF267 CCDC57 MCF2L2 ANKS1A FHL3 SH2B3 PPP2R5C SP3 CYTIP RASSF5 RAC2 SMIM3 BSPRY PIK3R1 GNAQ BCL11B S100P ICAM2 ARRDC2 F11R FAM78A P2RX1 MLLT1 PLXND1 TBC1D14 UBAC2 PTK2B PECAM1 CCDC69 IL10RA HMGB1 NFX1 VMP1 MIDN GYPC SQSTM1 BAZ1A TENT4A CD83 MPZL3 B4GALT1 MAML3 MEF2C SRGN MGAT1 MAML2 GATAD2A YWHAG MBP RAB27A SPTLC2 SMARCA2 PRKCB GPR65 HIVEP1 GTF2I POGZ GOLPH3 CITED2 RNF44 RC3H2 ATG7 INPP4B SYTL3 COQ8A AMPD2 KIAA0232 HNRNPF PITPNC1 MAPRE2 PWWP2B STARD13 YTHDC1 MTIF3 ARID5A PLB1 SFMBT2 STK40 COTL1 USP32 METTL22 PTPRE TK2 DENND3 ARHGEF2 FNBP1 MYH9 KDM6B LSM4 MIDEAS TTC7A ANP32B UBALD2 LIMS1 APBB1IP PLCG2 SEMA4D TACC3 STMN3 H2AC6 ARHGAP25 GRB2 ETV6 PDE4B SKI CCDC12 PRDM2 LYST POM121 CYTH1 EPS15L1 STK17B IQSEC1 HIVEP3 SF3B1 ZNF445 GATD3 MCTP2 JARID2 ZMIZ1 FOS EVL BAX SSH2 IPMK UBASH3B ATF7IP BANP PTGER4 SKIDA1 NT5C2 BIN2 KIF11 MDM4 ADGRE5 FAR2 ABHD17B STK4 GIMAP2 CMTM7 ARRB1 BCL11A MPO CD180 ARID1A PNRC1 PDCL3 EHMT1 SORL1 SNRK CD58 PCGF3 TGFBR2 SLC6A6 ARID1B GPR132

Column: 13046_2022_2428_MOESM4_ESM.xlsx-Super_enhancers_in_AML9-CLOSEST_GENE
Caption: analysis in 11 AML samples (Table 1 and Supplementary Table 1). In this study NB**4**  Additional file 4: Supplementary Table 4. Super-enhancers identified in each of the 11 AML samples
Genes (551): CCDC88C RTN4 NT5C2 ST8SIA4 CNST MEF2D ARID1A RUNX1 UBE2D3 LGMN ADGRE5 INSR IKZF1 ERG ZBED4 ADORA2A RREB1 STAT1 PCNX1 MAPK13 AMD1 KLF6 LYL1 PTGER4 MAP2K3 PIK3R5 FAM9C MGAT1 CSGALNACT2 CLASRP LAMA3 CDCA4 BAX EGFL7 GOLPH3 TEC TBC1D14 FOXP1 SSH2 MYL10 ATG7 CMIP TCTA CCDC57 PIK3R1 SYTL3 NAMPT ITGB2 PLAC8 TKT PROK2 HNRNPU FOXO3 GSE1 JAML EVL PRRC2B PSMA6 PCGF3 FTH1 SH3BP2 GYPC ATG16L2 RFX1 KMT2D ITM2B GPR65 ARHGDIB SKI MBP RNF220 HDAC7 CNTRL EDEM1 DYNC1H1 SH2B3 SLC75A1 KDM4C GPR3 FBRSL1 ST3GAL1 RCSD1 BCL9L WDR45B CCND2 SNRK SH3BGRL3 MEF2C LSM4 ZNF445 GLUL ZBTB7A ENSA HNRNPF DPEP2 SP3 FAM78A PTP4A1 EHMT1 CLEC2B BCL11A APBB1IP RASA3 CXCR4 MTCL2 SPATA13 MAPRE2 EYA3 HIVEP1 CROCC TK2 ANP32A INPP5D SIPA1L3 PROC LAPTM5 THEMIS2 TM9SF2 MTIF3 GPBP1 SLA RARA S100P MACF1 CYTIP RBPJ PIK3IP1 LYST BANP LCP2 SMIM3 CDC42SE2 POGZ ITPKB STT3B USP4 MAPKAPK3 FNDC3A U2AF2 EPS15L1 UTRN PLB1 SLC35B1 UBAC2 MCFD2 APOLD1 RNF24 TENT4A IPMK TNFRSF1A EAPP PLCG2 MBNL1 CITED2 HSPA8 IFITM3 HEXIM1 TMSB4X TMEM230 ANKRD28 SULT1E1 CHST11 EMP3 ARRDC2 FAM107B SQSTM1 PALM2AKAP2 SERPINB6 FGFR1OP2 C10orf105 KDM6B ARID5A OSM NCK2 PTTG2 ZNF184 EMB OGDH TOGARAM2 JMJD1C PBX3 PCBP1 COQ8A MAEA USPL1 RNF44 MKNK2 BCR RC3H1 CIITA SMIM29 NFKBID ICAM2 RIPK1 P2RX1 ULK4 BSPRY YPEL2 ZC3HAV1 SLC39A10 ARHGEF2 DAD1 FAM161A ARID2 UBASH3B ZRANB1 SFMBT2 RGCC INHBA INPP4B CLK3 SMARCA2 KLF9 XPO6 STK17B CD7 S100B GIMAP2 GALNT2 LARP1 CMTM7 SUCNR1 SLC6A6 BCL2L14 SNX20 FBXL5 CD83 IRF2 SOX4 TBL1XR1 SPRY1 CA4 B4GALT6 ABHD17B HPGDS RASGEF1B WHAMM DENND10 ANKRD13D CRLF3 LMO2 SRBD1 DUSP1 MZB1 PLXND1 UBE2J1 MYO18A CCNY ELF2 TNK2 IL16 NUB1 MBD6 LIMK2 TMEM127 RASSF5 PNKD F11R BCL2A1 FOXN2 AMPD2 SKIDA1 FOS AGTRAP PER1 FYB1 PRDM2 PGAP2 GRAMD4 HTRA4 DNMT3A PHF20 NR4A2 PIM1 SLC25A19 GTF2I FAR2 ARHGAP25 TXNIP TEF ABHD17A IER2 RAB27A UBE2H ATF7IP SHISAL2A METTL22 ELF1 TRABD TXLNB ARID5B PTPRJ B3GNT5 SRGN SERTAD1 CELF2 MIDN PDE4B ZNF648 CLCN7 TPM4 SMAD3 EEF1A1 ADORA3 VAV3 KIF11 RELL1 CEP295NL WIPF1 CALCOCO2 USP32 LIMS1 ZFP36L2 PTPRE FCMR HK2 HLX GPX6 SMAP2 GRAMD1A DYRK1A ITGA4 KLF7 CD69 PRSS1 XBP1 ANKDD1A NDUFB7 ANGPT1 FOXN3 INHBC LEPROTL1 MAN2A2 PWWP2B ZMIZ1 TEX44 RESF1 DENND3 KRAS CEP170 BCL3 SEMA4D PDCL3 FHL3 UCN3 LAPTM4A GATAD2A PPTC7 LYN CDKN2C FAM133B TPBGL PTMA WRNIP1 CCDC12 RHOQ DENND4A NFX1 ESYT2 STK10 SPOP CD180 ARL6IP5 PTK2B UBALD2 HMGB1 FMNL1 SHB SPTLC2 CIC C6orf62 FNDC3B CD74 PHF12 ETV6 AKNA PDGFC TCIRG1 TBCC CD244 IL1RAP IL10RA MNT TTYH3 VPS37B BCL11B DUSP2 CASS4 PNRC1 SPEN PGS1 NUP50 MAP3K5 PPP2R5C YTHDC1 SSR1 IQSEC1 BIN2 SDE2 TLE4 EVI2B CEBPD COL14A1 TCP11 RIN3 AKAP8 JARID2 LRRFIP1 PECAM1 PKDCC HSH2D MPO PARP8 PDE4A ACBD5 XCR1 MYH9 HLA-DQB1 SAMSN1 BAK1 TBC1D2B SPTBN1 DNAJB12 CUX1 ZC3H3 GATD3 BID MAML3 ARAP1 ANTXR2 SERTAD2 KLF2 PRDM8 CCDC97 IRF2BP2 ANP32B MDM4 IRF1 CRB2 RILPL2 ZFP36 INPP5A TGIF1 GPR132 TRIM14 CCNL1 CREB1 ECPAS TLR2 HIVEP3 NMBR CDK6 PSD4 CYB5D2 GMFG BTBD19 SLC37A1 GNAQ SIPA1L2 NUDT4B CCDC69 ZNF217 PTP4A2 USP36 ST3GAL2 FCGR1A B2M SUMF1 ACKR3 SORL1 MLLT1 CCDC91 FKBP5 GFI1 PRAG1 GSG1 TMEM140 UCP3 STK4 PSMA1 TAGLN2 HOMER3 MAP3K1 PILRA NAGK REXO1 MYLK4 SUN5 MACROH2A1 TGFBR2 CALM1 TRA2B GNAI2 MCTP2 MRPL15 ORAI2 CFAP126 RNF4 TENT5A AP3M2 ZC3H4 TRIO ATP6V0C PIEZO1 RC3H2 HSPB1 ACSS1 CIMAP1B NID1 FCHSD2 DTNBP1 RUNX2 TACC3 ATXN7L3 SORD KIT CYTH1 CD200 PHLPP1 STK40 TNRC18 RIPOR2 STARD13 SUSD2 BAZ1A ARHGEF3 PPP1CB C1orf174 NRF1 ZNF846 VEGFA ISG20 TFDP1 COL23A1 H2AC6 PRKCB ZMYND8 RHOG SF3B1 H2AC15 ITGA5 METTL2B PICALM BCL6 MYO9B COTL1 NUMB ZNF267 RAC2 MED4 RALGDS

Column: 13046_2022_2428_MOESM4_ESM.xlsx-Super_enhancers_in_AML10-OVERLAP_GENES
Caption: analysis in 11 AML samples (Table 1 and Supplementary Table 1). In this study NB**4**  Additional file 4: Supplementary Table 4. Super-enhancers identified in each of the 11 AML samples
Genes (869): SLC6A6 PGAM1 SH2B3 KIF21B FOXK1 MAML3 MTURN TBL1XR1 ADCY7 P2RX1 SLC25A51 GPBP1 MORC3 ENSA LBR CNOT8 PREX1 S100A9 ITM2B AKIRIN2 AP1M1 DMXL2 LAMB3 ETV6 PIK3AP1 POGZ PHIP ZBTB34 S100A11 SLC45A4 RAB8B SH3BP5 CAPRIN1 QSOX2 APOBEC3A_B SH2D3C AMD1 C6orf62 HMGB2 PRKAB1 VPS53 ABHD5 MBOAT1 OAZ1 ASXL2 RUNX1 RAPGEF1 MTMR3 SLC3A2 LITAF PIP4K2A MAEA ATP2A3 TBC1D10A GRK2 RAC2 SLC9A1 CNPY3 LAPTM4A CEBPA SP3 TNK2 CDA ETF1 EVL OTUD1 BNIP2 CIC MX2 CDC42EP3 FAM120A PRP4K TUT7 PROK2 TSSC4 GRB2 ATG16L2 TSPAN14 GYPC BRD3 BCLAF1 NHSL2 SEMA4A YWHAZ AGO2 KCNN4 RNF149 TENT4A ACSF3 HIP1 TSPAN2 SLC16A3 ASAP1 SNX29 RANBP9 BSDC1 STAG1 ARHGAP15 FBXO9 ALDOA LTF CELF2 SSH2 PLXND1 PXN INO80D PTAFR INPP5D B2M SH3RF3 ALCAM TP53I11 TEC EPB41 SH3GL1 ATXN7L3 HIVEP1 CFLAR PYGL NRF1 STN1 CYTIP IKZF1 JMJD1C MMP9 IL12RB1 SERINC5 WBP4 HK2 WAS NUP98 PRDM2 ZFP36L1 AMZ2 RAB11FIP1 SEZ6 PTTG1IP PLEK USP7 COQ2 LYN CLINT1 LIMS1 ZNF552 MLXIP NFIL3 RGS3 SZRD1 CAT ATP11A ARID1A AGO4 MAP2K3 MARCKSL1 DHX34 MGAT1 TLE3 TRAF1 NT5C2 FNBP1 CYFIP2 IL10RA RBM33 EEF1A1 CAMK2G UBE2W HSH2D RIN3 CHSY1 WDR81 BCOR MYO18A RAB27A PLXNC1 GGT1 UBAP1 ALAS1 DDX6 RBM47 SAMSN1 ITGA4 PHF20 SIPA1L3 FOXK2 GNLY SNX10 HDGF NUP153 APLP2 MED13 BRD4 ELL PIK3R5 NEK6 MIS18BP1 CREG1 KDM5B RAB31 ZNF267 JAK3 COX20 CTCF NR3C1 EIF4G3 PSTPIP1 SULF2 SQOR TNIP1 STMN3 PTPRJ HHEX TLR1 ARID5A TRIB1 SH3BP2 SRSF3 ARHGAP26 CTSB LPIN2 JARID2 RNF24 FCGR3B GTPBP1 TFDP1 SYK COL23A1 SBNO2 RBM38 NR4A2 PDIK1L PFKFB3 VAPA UBE2H PACSIN2 PDE4B LINGO3 NCF2 RAP1B SLX4IP MBP BAZ1A TOR1AIP1 BMP2K CREB1 KBTBD2 UIMC1 EIF3A PTP4A1 MNDA TPCN2 MXI1 ECPAS DDX17 KSR1 NCK2 CCDC88C FERMT3 CDK13 CD44 WNK1 PARP8 ATP2B4 SLC4A1 ADD3 ERN1 USPL1 PLEKHA2 SMAP2 TMSB4X UBE2I HDAC4 AAK1 DENND3 HMGB1 TRANK1 MAPKAPK2 ARID3A NCOA2 OSTF1 MAN1A1 P2RY8 KLF13 SPTBN1 TNFAIP8 LYPD8 IGF1R TTC38 PCM1 SDE2 SLCO3A1 ATG7 AGTPBP1 PPM1F SEMA4D PTX4 APBB1IP RASSF5 NSMAF EXOC3L4 NCOR2 BABAM2 ZMIZ1 ELF4 C5AR1 GPR160 CD74 F11R LCP1 GAS7 ZBED4 MNT CYTH4 PABPC1 PLCL2 RCOR1 NABP1 MAPK6 LNPEP MICU1 DGLUCY UBXN4 EMID1 DYRK1A SIPA1 LEP PLB1 TXNRD1 MAP3K5 KDM6B DLGAP1 TAOK3 IQGAP2 SLC22A11 SF3B1 STAT5B DNAJB6 TNRC18 RAB1A PRKCH FGD4 ZFR2 PAG1 C16orf54 PEBP4 UBXN11 TP73 JADE2 VEGFA LPCAT1 CRLF3 FBRS AP5B1 OSBPL5 GPCPD1 BANP ARID5B LCP2 HDAC7 FHIP2A SUMF1 CRACR2A CUX1 MLLT1 LIAT1 LMNB1 TRAF3IP3 TIMP2 RNF220 SOX4 FAM117A GLRX OSBPL2 HNRNPU CANX ANKRD11 SLX9 PTPRE STK17A DDX3X PRUNE2 SMARCA2 CABIN1 DEF6 SLC38A10 ST3GAL1 IRAK2 ZKSCAN1 BLM STK11 BCL2A1 DRAM1 MGAT3 SIN3A CDK6 OR10P1 NFX1 IFI16 BCAS1 PNRC2 SQSTM1 ARHGDIB INPP4A USP32 RNF144B BCL11A CYBB CCDC69 CD82 CYRIA CCNL1 STT3B PSMA6 RHD TMEM230 CNOT6L MEF2D NTSR1 FAM234A PTK2B TRAF3 MAML2 SLC37A1 RAB2A TAGLN2 ZBTB16 YY1 PPP6R1 S100P DENND4A ATXN7 PTGER4 SCCPDH FCHSD2 CPEB4 CBX4 MYADM BICRA PICALM GK RRP12 VMP1 CSNK1G2 PADI4 ARMC2 DCAF11 GALNT2 METTL21A HRH2 CYTH1 TBCD NUCB2 DUSP1 PSD4 GSE1 APOBEC3H CSRNP1 OTUD4 NAGK RNASET2 UBASH3B MAP1LC3B2 PPTC7 TPST2 DCAF5 NTNG2 ZNF395 UGGT1 DUSP2 DAGLB CUEDC1 ITGAE CD58 BICD2 RNF213 UBTF WDR82 CBFA2T3 KDM2A UPP1 EFHD2 PTGER2 CD300LB TMEM170B FNIP1 TSC22D2 GALNS DAZAP1 TGFBR2 VPS37C MYEOV MICALL2 RNF10 CHKA ATP11B SIRPB1 AKAP13 SORL1 GSK3B FNDC3B DAD1 ANP32B KLF2 SLC25A37 METTL22 ARIH1 GRK6 WDR26 TLE4 HPCAL1 NBN ATF7 ADAR ATXN2L NUP210 FAR1 PKM HENMT1 ARF6 ATP8B4 DNMT3A SLC14A2 RILPL2 CAB39 ST3GAL2 KLF6 CD93 HIVEP3 GNAI2 SNTB1 DEDD2 PNRC1 PXK CAPZB RCSD1 NUB1 PCMTD1 SLC12A6 WDFY1 GRK5 PLCG2 XPO6 PTPN1 ZNRF2 MPP1 RREB1 KIAA0232 MANBA SEC14L1 CD164 HNRNPUL1 TOP1MT NUMB RAB32 RIPOR2 RPTOR UCK2 FAM107B CRISPLD2 TMEM272 TMEM167B UBR2 UBE2J1 PGS1 RBM39 TASL BRI3 ANXA11 SKI SPIDR HGF CMIP IFNGR1 CPQ VPS8 LSP1 NACC2 SNX18 IFNGR2 GYG1 MTCL2 CXCR4 SLC44A2 CHST12 BCAS3 SLC2A3 TFRC RTN4 ZC3H7A GATD3 ANKRD22 SMIM3 RAB7A SYTL3 ZNF438 ABHD2 FOXP1 SLC39A10 ZNF445 MSL2 TBXAS1 TTC7A ST8SIA4 GSTO1 INPP5A PHF12 BID KPNB1 CD53 NFAM1 USP3 GATAD2A MIB2 SUSD6 STX3 GNA13 PTP4A2 EIF3B GOLPH3 ITSN2 TRIO ESYT2 BCL2L13 STAT1 ZBTB7B MYO1G SIRPB2 IRF2BP2 OGDH CTBS FCN1 SOS2 PLAC8 FGR TGIF1 MGRN1 GFOD1 PCNX1 PEX11G TRERF1 H2BC5 DIDO1 CDADC1 ERGIC1 PCMT1 TM7SF3 AQP9 SH3KBP1 AFF1 SLC22A16 TOM1 MAPK14 PRMT2IP LDB1 TPM4 PRMT2 MAT2B AXIN1 ELF1 CHST11 PRKCB N4BP1 TRPM2 CD84 YPEL5 TRIM25 CD55 ZNF217 WDR1 GRAMD1A RHPN1 TMIGD3 CRTC3 EIF1 XPO1 PILRA ANKS1A CXXC5 SEC11A DOCK10 ZFAND5 DCAF12 PLAUR STK10 CSDE1 SIRPA WIPF1 TG TOX2 TGM3 PRIMPOL C9orf72 MGLL PRKCZ MARK3 NDRG1 SLC24A4 MCTP2 SERTAD2 IL6R ACSL1 MAP3K1 NFKB2 ANP32A ANP32E MYCBP2 HSPA8 RHOG LMTK1 KAT6B CALM1 S100Z STK4 TTC32 GZF1 MIDN DGCR2 KDM6A RAF1 FRMD3 SATB1 SUB1 RNASEH2B SFPQ LHFPL2 CPT1A PADI2 CD180 SSBP3 TENT5A CEACAM3 CD47 COTL1 UBE2R2 VRK1 ARAP1 SLC15A3 CHST15 RASA3 S1PR4 CDKN2C MCU EPS15L1 ZC3H4 EEPD1 CSGALNACT1 DAPK2 INTS6 LARP1 MDM4 FYB1 MSI2 LYZ MAML1 MACF1 TCP11L2 ALOX5AP OTULINL CITED2 BCL6 SIRPD SRGN STK35 GPR132 CD48 ARHGAP25 LRRFIP1 TRA2B ARFGEF2 CDC42SE2 PPP2R5C HIPK2 RABGEF1 YPEL3 FCGR3A ACTB PIK3R1 SPAG9 XYLT1 ANKRD33B ARRB1 CD63 GFI1 CLPB ITGAX PTMA MAP3K8 CERS2 ZNF692 FFAR2 STK17B NEDD9 MAP4K4 SLC17A9 SLC7A5 PPP3R1 GAB2 STK38L DOCK8 KDM5C MYB FBXW2 ARPC2 NBDY JDP2 ANO10 CA4 DGKZ RUNX2 ADGRE5 MEX3C RBBP6 PARP4 ANXA6 ANKRD44 WASF2 FBRSL1 HIRA GNAQ GDI2 CCNI FOXO3 CCND3 PLEKHO2 TNFSF13B TAGAP FEM1B LMO2 SORD PROM1 RAP1GAP2 P2RY2 MTDH RBX1 STX11 CKAP4 VAMP2 ATP6V0C AMPD3 FGD3 PITPNC1 PECAM1 SP1 WBP1L SMAD3 NECTIN1 KIAA0930 GNG2 RFX1 PRR5L PLA2G6 KCNJ15 CIITA EMB DOT1L NMI DUSP10 ATXN1 STX4 TMEM131L ERG PPP1R9B B4GALT5 PIM1 IQSEC1 CPNE2 FAAP20 CDCA4 RPN1 SLC9A8
